Paper: PMC4919057
Source: Rummagene, which extracts columns of genes from supplementary tables. Genes are given as human symbols even where the study used another organism, and not in the table's order.

Column: pcbi.1004809.s011.csv--Nearest_TSS
Caption: and 638 genes that are ‘indirect targets’ of the NCVs in the MCF-7 network. (**S1 Table**)  Target discovery output for the case study.(CSV)  Click here for additional data file
Genes (24): RHOG TOP1MT KRT85 ELOVL6 SEPTIN4 CYTH2 HTT TOX4 SLC27A3 ISL2 ENG HSCB EFCAB10 TATDN1 KCTD11 H4C8 USP32 DCAF7 ELAPOR1 LRP3 H4C6 ST13 PRKAG1 CRISPLD2

Column: pcbi.1004809.s011.csv--Target_Gene
Caption: and 638 genes that are ‘indirect targets’ of the NCVs in the MCF-7 network. (**S1 Table**)  Target discovery output for the case study.(CSV)  Click here for additional data file
Genes (774): PRKAG1 ASIC1 H2AC17 CEP95 PPP1R16A TRAPPC1 CHCT1 CCDC166 SLC16A4 ZC3H7B MTMR4 KASH5 TUBA1C STRIP1 RANGRF FCGRT CEBPB C8orf33 ZFTRAF1 LY6K PMVK PPM1E SEMA4A EP300 ELAPOR1 SCRIB H2BC13 TBC1D17 TRIM37 DBP NELFA CA11 CLMB ZNF740 SLC2A4 NICOL1 ARHGEF2 DPM1 IL4I1 RNF4 ZNF34 SH2D3C PYCR3 TMEM95 ELP5 LY6H PUF60 DERL1 TANC2 APPBP2 H4C4 THBS3 JTB AAAS VRK3 RPS27 SYPL2 ENTREP3 GH2 ZHX1-C8orf76 ZBTB43 ASH1L COPZ1 ZKSCAN4 H3C7 KRABD2 LMTK3 ZSWIM9 TRPM4 NAXE KCNC4 PSMC5 NR4A1 BRK1 RGS9 LRRC14 GSE1 ICAM2 SHARPIN ESPL1 RHOG EEIG1 ARHGAP39 SLC52A2 H2BC12 RAD51C GNAI3 WDR97 ZBTB34 AKAP1 WDR47 ZHX2 H2BC9 H2AC7 DRC2 HOXC9 RANGAP1 ADGRB1 MEAK7 ALX3 SUPT4H1 TADA3 RPGRIP1 COX14 CBX5 GABARAP THUMPD3 SORT1 SLC16A13 SEPTIN4 PIH1D1 LIN7B ZDHHC7 DGAT1 IRF3 SLC27A3 H1-4 PEDS1-UBE2V1 NEFH DENND4B HTT BCL6B RIT1 NUCB1 PPP1R15A ZSCAN9 H2AC13 TUBA1B CERS5 TSPOAP1 PPFIA3 RIPOR3 FKBP11 ZFP41 BTN3A2 CRABP2 KRT5 TEAD2 TOP1MT ATAD2 PYGO2 MCRS1 ZNF251 H4C8 SCAMP3 CGB8 EIF4B PLSCR3 LRSAM1 PHF23 POLR3H DOK7 LIMD2 HMGN4 ST6GALNAC6 PRCC DAP3 MTSS1 SNRNP70 WRAP53 UBAP2L FDPS UBE2V1 KIFC2 TUBD1 GLI4 RXFP4 SLC50A1 PRR29 S100A14 MSI2 H3C8 RPUSD3 VAMP2 KRT80 LRRC24 ALOX15B SPATA2 EEF1D ZNF322 GPR61 ZNRF3 IL6R ATF5 TRIM25 UBQLN4 CCDC117 KCNA7 BTN2A2 MAPK15 SH3BP2 TARBP2 GSTM1 C8orf82 CYB561 RNF139 BORCS6 CCT3 H2BC15 ZNF250 AQP6 EEIG2 POLR2A DDX5 KHDC4 TTLL3 PTRH2 NPFF CUEDC1 RHPN1 RALGPS1 RPL8 ODAD1 TRIM46 TLK2 H2BC17 CRISPLD2 ZNF707 TNS2 LMBR1L SULT2B1 NTN5 IZUMO1 CACNB3 CHTOP CYTH2 ST13 EFNA3 SP7 PTOV1 BCR MYH10 AK1 RND1 TMEM79 SLC25A25 PSRC1 MAP3K3 ADD1 LYNX1 CKS1B FBXL6 XRCC6 RNF114 STIM1 COX6C CTDNEP1 SHBG TOX4 HSF1 ZNF696 H2AC12 INTS3 KDM6B CHST8 LRRC71 L3MBTL2 ZBTB7B ADRA2C H3C10 MAMSTR NOP14 BOP1 WNT1 NTF4 AP1B1 EIF4A1 SPATS2 COTL1 HOXC13 RNFT1 PCBP2 GRINA ADCY6 MOCS3 HAX1 KDELR1 MAF1 MAP3K12 MED25 SETD5 S100A6 DESI1 RUSC1 ILF2 LY6E S100A16 DCST2 TOR2A RRM1 NTRK1 DLG4 PSCA THEM6 DNAJC22 KRT18 AMPD2 ADAM15 CYB561D1 TMBIM6 C1QL4 SHC1 CRELD1 ZNF16 OR8S1 HOXC10 S100A7A RPL18 CLCC1 KCNH6 CTC1 NUP62 IRAK2 TATDN2 TMEM65 MRPS23 ISL2 MSANTD1 AP2A1 SMUG1 XPNPEP3 NTAQ1 ITGA5 ATXN7L1 BCAS3 SPATC1 PLA2G4C ERN1 NDUFB9 MXD4 DPM3 BTN3A3 EFNB3 NDEL1 PSMA5 H2AC6 SNU13 H3C6 LIG1 ACVR1B TACO1 RASIP1 ZNF7 DDX42 CSAD SMARCD1 NAIF1 ZBTB4 H4C6 CIDEC SCRT1 SACK1E ACO2 ST6GALNAC4 HOXC4 ZHX1 PRPF40B TNIP2 PRMT1 SOAT2 CFAP276 JRK EPS8L3 CYC1 FUZ BCAS4 H2BC14 CA4 PAQR6 ATG101 SP1 TNFSF13 EMC3 CNTROB TULP2 MEX3A PRR12 VEZF1 PEDS1 H1-3 NFE2 EPX SLC17A7 NACA2 GSTM3 AMHR2 PTPN1 KCNJ14 IL17RC CEBPG EMC8 ZSCAN31 CAMK1 ISG20L2 TRIB1 RAB2B RPS11 ATP8B2 LPO S100A4 HOXC12 LMNA RBX1 ZNF165 KMT2E AURKB ATP2C2 EFCAB10 YPEL2 C8orf76 EFNA4 SPRYD3 LMCD1 RNF222 DKKL1 RHEBL1 ADCK5 DHH ALOXE3 RAB13 ZNF184 FLT3LG XBP1 ATP5MC2 RACGAP1 C19orf73 HCN3 KRT78 ZNF473 MSTO1 SLC2A8 ZNFX1 FXR2 SRSF1 DVL2 RAD18 ZFYVE28 VPS28 ZKSCAN8 S100A2 METTL2A HES7 BRIP1 AHCYL1 SLC25A35 GATAD2B THOC7 ZNF623 GNAT2 MTX1 ZNF114 DGKE H2BC5 RRAS STXBP3 PGBD1 DYNLL2 CD79B CD68 SPACA4 SLC75A1 FTL HDGF PRPH TNK1 ZKSCAN3 TMEM143 DCST1 SLC25A44 CAV3 SQLE CRTC2 TMEM256 KRT6B FOXH1 H2BC11 SSUH2 PMF1-BGLAP KCNG1 MEI1 JAGN1 SLC25A24 TPM3 TP53 KMT2D GINS2 DDX23 PGAP2 CFAP157 IQGAP3 HOXC11 RAB36 FBXO32 CREB3L4 SENP3 DHDH CATSPERQ PER1 EWSR1 FGF11 ATP1B2 COMMD5 KRT82 LRP3 NPR1 SYNGR4 S100A8 IGFBP6 ADAR HSF5 LTAP1 CHEK2 HEATR6 ZSCAN26 BAX SLC25A17 SLC9A8 PTGES2 TEX14 DDX27 ALOX12B ZNF385A PHF5A KLHL36 DHX40 H2AC14 SYPL1 RPL13A SMARCD2 NSMCE2 SLC39A4 MILR1 GSTM4 LRPAP1 BGLAP LIMA1 GRK4 METTL25B VHL TATDN1 CFAP141 METTL3 SALL2 ARC GPIHBP1 LAMTOR2 ADNP SHE BTN2A1 ATXN7 S100A1 GPT MUC1 S100A9 RUVBL2 ELOVL6 EXOSC4 FANCD2 TROAP SKA2 CELSR2 NOSIP TMEM88 CDK9 SMG5 KREMEN1 H1-7 RAB25 PRPF38B SCN4A HGFAC CIZ1 SACK1A KIAA0513 TSACC TUBA1A CFAP99 TOB2 SLC39A1 PLEC CSE1L HOXC5 PNKP LY6D ACE FPGS AQP5 PFDN5 NEURL4 NES ADM5 SLC61A1 SEC13 MYG1 PRR13 CLK2 PPM1D ITGB7 YBX2 SCAF1 B4GALT5 SMURF2 ALDH16A1 STXBP1 PMF1 GPSM2 SCPEP1 TDRD10 HNRNPC SLC33A2 BCL2L12 PRR11 INSRR PUS7 FTSJ3 SNAPIN TMEM102 KRT8 RHBDD3 CCDC42 CPSF1 KCTD11 ATXN7L2 DPM2 PIP5KL1 LRRC37A3 H3C4 CGB7 RHBG NAA38 LHB GPAA1 RPL12 DNM1 RARG ABT1 C3orf49 RECQL4 COIL GPS2 PRRT3 HOXC6 CSF1 BRPF1 ARF3 ZNF572 CARD8 EIF5A FAM91A1 CLDN7 CHD3 WNT10B PMM1 DCAF7 EFNA1 LYPD2 ZC3H3 TAMALIN CIBAR2 USP32 MPDU1 IQANK1 RNASEK MAFA GFUS KRT7 H4C3 H2AC11 MARCHF10 SLC16A11 SUPT16H SPHK2 KRTCAP2 STAU1 RPL26 MED13 ENG FMNL3 TSNARE1 RPS6KB1 TTC24 H4C12 H4C5 VMP1 H2AC15 C17orf67 BCDIN3D PBXIP1 STK3 UBE2Q1 KANSL2 S100A13 ZNF391 SRPK2 MRC2 BBLN CCDC47 TYW2 OSR2 TEF SACK1H INTS2 AKT1S1 ZNF641 SH2D2A SOX15 NRBP2 CEBPA USP10 ATF7 TEX2 GRWD1 GSDMD TBX2 RINT1 SMG8 COX4I1 GYS1 TIGD5 OXTR GBA1 PARD6B HENMT1 CYB5D1 PFAS KCNH3 TAF13 POLG2 RNF43 FANCD2OS DNAH2 GPATCH4 PRRG2 PSMD6 HOXC8 ARPC4 CHD8 ZSCAN16 LAMTOR5 EPPK1 AMIGO1 PLEKHA4 H1-2 CCNT1 TONSL WASHC5 NUP98 HAPLN2 SSR2 RBM15 GAS2L1 SLC35G6 MEF2D HSCB NIBAN2 YY1AP1 ACADVL CLTC GDPD1 OPLAH OGG1 STRADA VAV3 GNA13 PEPD TMEM167B GPD1 TBC1D31 MKS1 PECAM1 ARPC4-TTLL3 HNRNPA1 NCKAP5L ZNF517
